Paper: PMC8304659
Source: Rummagene, which extracts columns of genes from supplementary tables. Genes are given as human symbols even where the study used another organism, and not in the table's order.

Column: cancers-13-03393.nxml--Target
Caption: used xenograft assays with human HEC-1B or Ishikawa EC cell lines in immunocompromised mice (**Table 3**)  The role of miRNAs in invasion and metastasis in vitro and in vivoPDE7ASTAT3H19ERαSIX1MACC1EZH2TPX2VEGFA, PTENKDM5BMTA-1Notch1, L1CAM, MMSETn/dIL-6RAKT1, mTORCOX-2, EZH2, MCL-1, FOS, mTORTWIST1STAT3, IQGAP1, ITGB3ERBB2IRS1GSK-3βZEB1HMGA2HOXA10CCND1MAPK1SOX11DNMT1FOXO1EzrinCDC25ABMI-1, Sox3SOX4, GPERFAM83BTIMP2, PTEN, ZEB2TUBB3, BMI-1, MSN, FN1, TrkB, ARHGAP19, LEPRFGF2, TIMD4TrkB, FOXC1HDAC6, ERαTWIST1, HMGA1ADD2COX-2ZFX, YKL-40eIF4ETWIST1, GPR91TWIST, STAT3SOX4EZH2, FOSRhoCIGF-1R, E2F3IGF-1R, E2F6, MMSETNDRG1, SRC, METTGFα, SP1VAV3TGFαMMSETFAK, TWIST1VEGFTWISTTRIP6NPM1HDGFLDHA, CTNND1TPPP3SNHG12HOXB3SMAD4FOXA1ZBTB7ATIMP3BCL2L11DICER1, BHLHE40/41PTENCPEB1, MMP-9, FOXO1FOXA2, PTENPTENP1, PTEN, MALAT1ESRRG, PTENNFIXPD-L1ERaBHLHE40/41LATS2MARK1MAOBRECKRORAMRVI1
Genes (46): ADD2, BCL2L11, CCND1, CD274, CDC25A, DNMT1, ERBB2, EZH2, FOXA1, FOXO1, HDGF, HMGA2, HOXA10, HOXB3, IL6R, IRAG1, IRS1, KDM5B, LATS2, MACC1, MAOB, MAPK1, MARK1, NFIX, NPM1, NSD2, PDE7A, PTEN, PTGS2, RECK, RORA, SACK1B, SIX1, SMAD4, SOX11, SOX4, STAT3, TIMP3, TPPP3, TPX2, TRIP6, TWIST1, VAV3, VEGFA, ZBTB7A, ZEB1
